Paper: PMC6825976
Source: Rummagene, which extracts columns of genes from supplementary tables. Genes are given as human symbols even where the study used another organism, and not in the table's order.

Column: CAM4-8-6717-s008.xlsx-TN1_GSE23546-Master_Regulor_Subnetwork_Node_Information
Caption: of these impaired regulons and their associations with each other in both TNs. Table **S4**  Click here for additional data file
Genes (19): HOXA4 DACH1 TAL1 BMAL2 AR UHRF1 TBX4 TEAD2 EPAS1 ZNF367 NKX2-1 SMAD6 FOXM1 NR2F1 ERG RXRG FOXA2 ETV5 ATOH8

Column: CAM4-8-6717-s008.xlsx-TN2_GSE71181-Master_Regulor_Subnetwork_Node_Information
Caption: of these impaired regulons and their associations with each other in both TNs. Table **S4**  Click here for additional data file
Genes (17): FLI1 UHRF1 ETV5 HOXA4 TCF4 HEY1 SMAD6 PTTG1 FOXO4 FOXA2 MEIS2 FOXM1 EPAS1 DACH1 ATOH8 MEOX1 ZNF471

Column: CAM4-8-6717-s005.xlsx-TN1_GSE23546-Unnamed_2
Caption: such as the marker of proliferation Ki‐67 (MKI67) and checkpoint kinase 1 (CHEK1). Table **S1**  Click here for additional data file
Genes (320): CDK2AP1 STAC RTKN2 SSTR1 KIF26B CHIA XRCC2 SCTR NR0B2 MKI67 GPR37 LIPH ADAP2 FIRRM FOXM1 ZBTB42 SHCBP1 CDC6 SLC46A2 PLA2G4F ARHGAP22 PARD6B PPP1R13L MRPL14 SLC16A11 AP1M2 PTTG1 DENND1C AMOTL2 BUB1B MEPCE TTK SUSD2 F11 NEIL3 CPB2 C1orf116 HDAC5 SFTA2 GRIN2D CFTR E2F2 CCNA2 WFS1 MALL PTK7 COBL H2BC5 RADIL PRC1 ELAPOR2 KIF15 WNT3A CDK1 LAMB3 MLPH SEC14L4 TMEM63B BRIP1 E2F1 NPR1 GOLT1A PRKG2 CPAMD8 CDC20 SPATA2L NUSAP1 WNT7A TRAIP MAB21L4 BUB1 MTA3 EME1 EFNA4 WIF1 DUSP8 UNC13B SLC25A35 EPB41L5 POLQ C4BPA HMMR ANXA11 C11orf52 STK24 KIF11 TBC1D2 EFNA1 FANCI KIF14 ASPM NFATC3 CYP2B6 C10orf67 UHRF1 CX3CR1 CDT1 SFTPD MELK CDCA2 HAUS8 MND1 SLFNL1 CENPA CLDN4 RAD51 KIF2C AURKB CYS1 JUP LRRN3 SLC25A4 TMEM8B CSRP1 PIF1 ESYT3 ATP2A2 INCA1 TMEM54 OVCH2 SPC25 WWC3 PBK TUBB3 PLA2G3 CENPH GYPE ENTREP1 TROAP GTSE1 RILP SH2D4A EXPH5 SEMA3B ACTN2 FAAH HJURP UBE2C C16orf89 GMPPA ZWINT E2F7 CKB RFC4 SPAG5 SEMA5A ATOH8 KIF4A FAM111B DSTN CCDC150 FBXW4 SFTPB GPRIN2 CCNB2 IRX2 NCKAP5 SKA1 TMEM125 CHEK1 ANLN NIBAN2 TWIST1 ITGA3 FZD8 SKA3 PRR11 CMTM8 CKAP5 RAB17 ERCC6L KNTC1 SFTPA1 TACSTD2 ASF1B CRB3 NCAPD2 GINS2 CRY2 LPCAT1 TCF19 NAPSA RRM2 MCM2 PAQR4 CENPF RASSF7 PPL N4BP1 CDCA8 MS4A15 MAN2A2 ANKRD29 SELENBP1 ITLN2 KCMF1 HAS3 NDC80 PCSK9 RNASEH2A LGI3 C19orf33 WWC1 EPHB2 TGFB2 CD55 SH3GL2 H2AC14 PDZK1IP1 MCM10 EXD1 TRAK1 CRTAC1 PPP1R13B DLGAP5 DEPDC1 ELAVL1 ST6GALNAC5 TMOD1 TIMELESS GPD1 KIF18B HELLS NEK2 EPCAM PRDM16 PLXNA2 MAGED1 TPX2 NEDD4L R3HDM1 FLRT3 ARHGEF4 APOH RAP1GAP CD72 INPP5K DRAM1 SLC17A9 H3C3 SASH1 BIRC5 ASPRV1 CCNJL FANCG KIFC1 ST7 LIMS2 MEX3A CCNB1 STT3A NRGN ADRB2 PLLP BDNF CKAP2L NMUR1 LAMA3 CCNE1 FKBP1B TK1 UBE2T NINJ2 MAL2 CTSH PRSS8 EXO1 HSD17B6 HHIP CENPI EIF4B YIF1B SULT1A2 SULT2B1 ERC2 EFNB2 HPN CDCA5 CCND3 CDC25C EVPL MMP28 RAB11FIP1 LHFPL3 LRRC36 CGN C1QTNF6 MAGEA12 FOXA2 LMTK1 FAM167A CDCA3 KIF23 CEACAM6 BFSP1 ST6GALNAC6 CGNL1 TMPRSS13 COL1A1 LIMK1 HYAL1 STARD10 SCEL KIF20A NPM3 MFSD2A IKBKE ESPL1 DNMT1 HOXA10 CDC25A CTNNBIP1 CUX2 CEP55 SCNN1B LAMP3 VSIG2 NKX2-1 DLX4 ZNF324

Column: CAM4-8-6717-s005.xlsx-TN2_GSE71181-Unnamed_2
Caption: such as the marker of proliferation Ki‐67 (MKI67) and checkpoint kinase 1 (CHEK1). Table **S1**  Click here for additional data file
Genes (320): CDC50B OIP5 IGSF3 IL2RA ALDH1A3 ZNF469 SYT15 CCL13 PLEKHH1 IL10 P4HB PARP8 SAC3D1 LAMA3 FAM167A RPL29 PDLIM7 PRDM16 RSPO3 HMMR NCKAP5 VSIG2 SESN3 SON CYP4B1 CCNE2 CERCAM CFB PRDX4 MXD3 TMEM97 PRRX1 COL17A1 CMTM8 WWC2 DNMT1 N4BP1 UBE2C CXADR USP54 NUSAP1 MYO19 E2F2 MELK GLTP TCF7L2 GAL3ST4 KIF26B ABCB6 EXPH5 MCM2 NEK2 TDO2 SPINT1 TCEA3 FMO1 RPS6KA4 TGFBI ESPL1 DCLK1 SERPINE2 SLC44A3 SFXN5 PC CHAF1B MTHFD1L LMO7 SLC9A9 SLAMF1 SELENBP1 GREM1 TUBB SLC39A14 TMEM116 IPO13 CDCA3 F13A1 CHD1L SH3PXD2B SCRG1 KIF20A RHBDD3 PCSK1 MXRA5 RAD51AP1 CD4 IRAK1 LIMCH1 NARS2 C10orf67 CEP55 CD248 TOMM40L CHAF1A HMGN2 RECQL4 F11 CKAP2L STX19 PAICS MND1 NUF2 ALDH3B1 SCG5 PRC1 LGI2 SMPD1 UBE2T SERPINF1 TMC5 APOBEC3F CTHRC1 PAPPA CHPF CD28 TTLL12 CDC25A TMEM125 IGF1 SAP30 TP53I3 FGF7 ARMH3 ZNF385D ASPM PEPD EXO1 CENPA HBZ EPB41L5 AP2S1 SERPING1 CDS1 ADRB2 ANLN KDELR2 NKIRAS2 CDKN3 PI15 CD276 CENPE FOXO4 FHDC1 TUFT1 FOLR2 MMP7 CD209 RGS10 CLIC3 ALDH18A1 COL1A2 KIFC1 IRX2 MLLT11 BLM GFUS FHL2 KIF4A NCAPG MMP14 CRISPLD2 NR2E3 CCNB1 RPL37 SERPINH1 CDCA5 ANG RNASE4 COL3A1 ADCY9 NKX2-1 TYMS PLCH1 ARRB1 CRTAC1 ITK RAB17 RTKN2 PSAT1 GGT1 CCNA2 GFPT2 FKBP11 MARVELD2 PEBP4 FNDC4 CNKSR1 ILDR1 GCNT3 HJURP LMNB2 ACOXL EIF4G3 JPH1 COQ2 PCCB IL13RA2 FEN1 PLEKHA1 THY1 BDNF IL1R2 AGT P4HTM TPX2 CCNB2 IMPA2 TIMP1 PLA2G2A PCOLCE IL24 HAS3 C1orf198 MS4A15 AURKB DNAJC30 MME CDCA4 SAP18 TOP2A COL14A1 RACGAP1 SUSD2 MRTFA TMEM158 KIF5C COL1A1 MALL CDCA2 SPOCK2 LOXL3 ASF1B PYCR1 THBS2 TUBB3 UHRF1 CDK2AP1 GMDS TFDP1 AGER SPINT2 UCHL1 C1QTNF1 SLC2A5 MAD2L1 SKP1 CENPK FOXA1 RAD1 CDT1 GCNT2 PTGFRN PTK7 TK1 CSF1R APOBEC3B NAV2 CD163L1 RCN3 ANXA3 AP2M1 CLIC5 FGFR3 FST MCM10 FANCI CALU RRM2 CENPM NRGN SOCS6 KIF11 ECM1 NEBL STOM LGALS4 TTK FOXA2 MIF BUB1 CCNY BEX2 NRM CDC20 MCM6 ZWINT COL5A1 RAD54L GINS2 ATP2C2 COL15A1 NDC80 MAT2A MKI67 PIGR CHD3 EDN3 PBK CHEK1 DENND1A NEDD4L COL6A3 CDH3 CXCL14 STEAP1 ANK2 CENPF SULF2 DLGAP5 KLK10 ENTPD1 MCM4 KDELR3 ASPHD1 NECAB1 DEPDC1B TWIST1 GALNT13 QDPR FOXM1
